Source: Rummagene, which extracts columns of genes from supplementary tables. Genes are given as human symbols even where the study used another organism, and not in the table's order.

Genes (19): CCR7, CD2, CD3E, CD68, CD79A, CD8B, CSF1R, IL10, ITGAM, KIR2DL3, KIR2DL4, KIR3DL1, KIR3DL2, KIR3DL3, MS4A4A, NOS2, PTGS2, STIM1, VSIG4
Column: jcav13p3199.nxml--Description
Caption: Correlation analysis between significant prognostic circadian clock expression and immune cell markers in HCCCorCD8+ T cellCD8BT cell (general)CD3ECD2B cellCD79AMonocyteCSF1RTAMCD68IL10M1NOS2PTGS2M2VSIG4MS4A4ANeutrophilITGAMCCR7Natural Killer CellKIR2DL3KIR2DL4KIR3DL1KIR3DL2KIR3DL3

Paper: PMC9475357
